Paper: PMC2820181
Gene lists read by software from the paper's tables and supplementary files (Rummagene). Names were converted to human gene symbols, whatever the organism studied; row order is not kept.

Column: main.nxml--Unnamed_0
Caption: the tagged SNPs divided by the total known common SNPs within a gene (see **Table 2**)  Gene Coverage Rates of the 27 Genes in the Heterotrimeric G Protein Group in the Initial and Validation SamplesGeneGNA11GNA12GNA13GNA14GNA15GNAI1GNAI2GNAI3GNALGNAO1GNAQGNASGNAT1GNAZGNB1GNB2GNB3GNB4GNB5GNG10GNG11GNG12GNG2GNG3GNG4GNG5GNG7Total
Genes (27): GNA11 GNA12 GNA13 GNA14 GNA15 GNAI1 GNAI2 GNAI3 GNAL GNAO1 GNAQ GNAS GNAT1 GNAZ GNB1 GNB2 GNB3 GNB4 GNB5 GNG10 GNG11 GNG12 GNG2 GNG3 GNG4 GNG5 GNG7
